Paper: PMC5833423
Gene lists read by software from the paper's tables and supplementary files (Rummagene). Names were converted to human gene symbols, whatever the organism studied; row order is not kept.

Column: 41419_2017_145_MOESM1_ESM.docx-0-Unnamed_0
Caption: constructed adenoviral-mitochondria-enhanced green fluorescent protein (Ad-Mito-EGFP), which contained a mitochondrial targeting sequence (Supplementary Figure **S1a**)  supplemental data
Genes (5): KIF5A KIF5B GAPDH KIF3B KIF5C
